Paper: PMC2774790
Gene lists read by software from the paper's tables and supplementary files (Rummagene). Names were converted to human gene symbols, whatever the organism studied; row order is not kept.

Column: v1.xml-Table_1-Unnamed_1
Genes (48): AAMDC, ABHD11, ACYP2, ADHFE1, ARL2, ATAD3A, ATP5MK, C6orf136, CARD19, CBR4, CCDC127, CISD2, ETFRF1, FAM162A, FDX2, FUNDC2, GFER, HDHD5, HINT3, LYRM7, MACROH2A2, MCU, MICOS13, MIMS1, MIMS2, MIX23, MLEC, MTRES1, NDUFAF3, NDUFAF6, NDUFAF7, NIPSNAP3A, NIPSNAP3B, NUDT19, PIP4K2B, PLGRKT, PPTC7, PRXL2A, RDH13, RMDN1, SDR39U1, SIRT5, SMDT1, STOML2, TIMM29, TMEM70, TMT1A, TMX4

Column: v1.xml-Table_2-Gene_name
Genes (80): ABCB10, AFG3L2, AIFM1, AK2, AK3, ALDH4A1, ALDH6A1, BAK1, BCAT2, BCKDHA, CHCHD4, CKMT2, COQ8A, CPOX, CPT1B, CPT2, DBT, DHODH, DIABLO, DNAJA3, EARS2, ENDOG, FECH, FXN, GCDH, GCSH, GLUD1, GOT2, GPX4, GRPEL1, GSTK1, HARS2, HMGCL, HSPA9, HSPD1, HSPE1, HTRA2, IARS2, ISCA1, IVD, LETM1, MCAT, MCCC1, MCCC2, MTCH1, MTCH2, MTX1, MTX2, NDUFA13, OGDH, PMPCA, PMPCB, PPA2, PRDX5, PTPMT1, SARS2, SLC25A11, SLC25A12, SLC25A3, SLC25A4, SLC25A5, SLC25A6, SOD2, TFAM, TIMM13, TIMM17B, TIMM23, TIMM44, TIMM50, TIMM9, TOMM22, TOMM40, TRAP1, TSFM, TUFM, TXNRD2, VDAC1, VDAC2, VDAC3, YARS2
